Paper: PMC5372422
Source: Rummagene, which extracts columns of genes from supplementary tables. Genes are given as human symbols even where the study used another organism, and not in the table's order.

Column: main.nxml--Genetic_marker
Caption: Meta analysis results of seven genetic markers are listed in **Table 2**  Meta analysis results of seven genetic markersK-rasCOX-2p53APCDCCPTENWWOX
Genes (5): WWOX, DCC, PTEN, APC, PTGS2
